Paper: PMC8370977
Source: Rummagene, which extracts columns of genes from supplementary tables. Genes are given as human symbols even where the study used another organism, and not in the table's order.

Column: 41467_2021_25259_MOESM4_ESM.xlsx-Tab_2_Nuclear_RBPome2-Gene_symbol
Caption: Supplementary Dataset 2
Genes (223): MYCBP2 XPOT PABPN1 RPSA KMT2D ZMYM1 AKAP8L ZMYM4 SRSF9 EIF3B SEC61A1 HNRNPH1 CEP192 SUPT6H NUP133 DCAF1 SNRNP40 MSH3 AQR RBM4 NUDT21 SNRPB CLTC EWSR1 WDR82 ZMYM3 DIDO1 HNRNPD TRIM28 SFPQ FASN TCP1 DIS3 MSI1 ASNS FBXW11 GCN1 PTBP2 HCFC1 ERH TRRAP ZNF281 CNOT1 NUP205 NUP155 EEF1G RALY SUGP2 MATR3 PRPF8 KNTC1 AHCY SLC25A3 GEMIN5 AP2B1 NBAS HNRNPR MORC3 IARS1 HNRNPAB SETD2 HNRNPL PRKDC FIP1L1 SENP1 GFM1 RBFOX2 TAF15 HSPD1 CCT8 FLII SF3B3 SF3B1 LRPPRC NUP153 USP9X SUMO1 POLR2A ADNP2 SSBP1 PDCD11 ZFC3H1 DARS1 KIF14 HNRNPU ATM HNRNPUL1 ZBTB10 ZNF318 RBM26 AHCTF1 MGA IARS2 PAXIP1 CTBP2 HNRNPA0 AARS1 HNRNPK EFL1 CCT6A SNRNP200 WDR75 SF1 TBC1D31 BMS1 EEF2 HNRNPDL SCML2 MDN1 SMCHD1 CIT ATF7IP ADH5 CPSF1 BRCA1 SPEN XRN1 AKAP8 CAD OCRL PLK1 AKAP1 CCDC138 RAB1B GTF3C1 KHDRBS1 GPR107 CPSF7 ZNF638 TTF2 SUN1 CHERP WDR77 DLD FAM168A OGT WDHD1 RPL35A VDAC2 WDR36 PRPF19 ZNF326 TIAL1 DAZAP1 ASCC3 NKX2-5 ANXA11 POLR2B XPO1 COPB2 PEF1 ASPM SMU1 AP1B1 DYNC1H1 CARM1 YLPM1 ZNF106 MSI2 POLR1B PSME4 SMARCA5 RBM14 FARSA ELAVL1 NUP160 RIF1 TFG UTP20 SNRPD1 RBPJ PSPC1 HEATR6 BCOR CHD9 CPSF6 NUDCD1 SMG8 SNRPA RBM22 MED23 LMNB1 SCAF8 ZFR HNRNPA2B1 SS18 QKI RPRD2 NBN MIB1 POM121 KHSRP DOCK7 NUP107 NUP98 STAG2 BAG4 EPRS1 PRMT2IP XPNPEP3 RBM12 CLUH DIP2B ALDH18A1 ZNF207 SLC16A1 UBR4 CELF1 MDH2 HEATR1 RPL7L1 TRIM33 HNRNPUL2 DDB1 SLC25A5 RANBP2 BPTF CLK1 NCOA5 CHAMP1 ZBTB21 ZNF384 ZC3HAV1

Column: 41467_2021_25259_MOESM4_ESM.xlsx-Tab_4_Gold_list_for_sensitivity-Gene_symbol
Caption: Supplementary Dataset 2
Genes (154): IPO8 XPO4 PRPF19 XPO6 HNRNPA0 RARS1 RPL7A RPL22 SNRPB2 NOP56 RPL5 RPP25 RPL6 RPL4 PRPF8 HEATR1 CDC40 HNRNPLL PRPF39 SF3A3 RRP8 RTCB FBL RRP1 RRS1 SNRNP200 IPO4 RPL26 SNRPA PRPF6 TARS3 PRPF4 RPS19 HNRNPD SF3A2 HNRNPUL2 RRP36 RPP38 NOP2 HNRNPC HNRNPA2B1 SNRPG HNRNPM RSL24D1 RPS18 TAF9 XPO7 WARS1 POLR2J RPP25L POLDIP3 XPO5 PRPF31 RPP14 RPS9 RPL31 POLR2A HNRNPU SNRPD1 SF1 GAR1 RPS7 NOP14 HNRNPH3 CNOT1 SF3B3 SF3A1 RPL15 RPL7L1 PRPF18 RPL10 RPL23 SFSWAP HNRNPF RPL30 NOP16 SF3B2 RPS15 TRMT10C RPP40 RPS14 SF3B1 RPP21 SNRNP40 RRP9 RPS27A HNRNPA1 PRPF3 SFPQ POLR2D RSL1D1 HNRNPAB RPL36AL RPL18 HNRNPDL POLR2B HNRNPR SF3B5 XPO1 CNOT3 RPS10 RPL10L SNRNP70 RPS25 HNRNPH1 HNRNPA3 SNRPB PRPF40B DARS2 YARS2 SHQ1 PRPF38A LARS1 HNRNPK NOP58 RPL17 POLR2E SNRPD2 PRPF40A RPS2 HNRNPUL1 RPL11 YARS1 IPO11 RPS6 XPOT NOP10 RPLP0 PRP4K RPL3 HNRNPH2 RPP30 RRP1B PIH1D1 SF3B4 HNRNPL RPL13 IPO5 IPO9 RPS3 RPL19 RPS19BP1 IPO7 POLR1E IPO13 RRP12 PRPF38B RPSA RPS27L RPL12 RRP7A KARS1 NARS2 RPS13

Column: 41467_2021_25259_MOESM5_ESM.xlsx-Tab_3_Gold_list_for_sensitivity-Gene_symbol
Caption: Supplementary Dataset 3
Genes (86): URB2 RPS2 RPL4 RPS13 NOP14 RPL11 RPL36AL NUCLEOLIN PA2G4 RRP9 NOL6 RPL31 PES1 MAK16 UBA52 RPL13 RRP7A RPSA SHQ1 NOL11 GAR1 RPS10 NOL8 RPL18 RPL30 RPS27A RPL15 RPS25 NOP58 RPL23 DKC1 BYSL DDX56 RPL17 NAF1 UTP14A BRIX1 DDX10 BMS1 RPS27L FBL DDX55 SBDS GRWD1 NOP10 NOL12 MPHOSPH10 DDX21 EMG1 RPS18 NOP56 RPL26 RPL10 RPLP0 NPM1 POLR1E NOL9 UTP6 RPL10L RPL5 BOP1 RPS3 NOLC1 RPS7 RPS9 TSR1 RPL3 RPL22 NHP2 FCF1 NSUN4 RPL7A RPS6 RPL7L1 RPL6 RRP8 RRP1B RPL19 RCL1 RPS19 RRS1 DDX49 RPS14 KRR1 RPL12 RPS15

Column: 41467_2021_25259_MOESM7_ESM.xlsx-Tab_1_OMM_RBP_-PUR-Gene_symbol
Caption: Supplementary Dataset 5
Genes (27): TOMM70 PHB1 EXD2 AKAP1 SEC16A C2CD3 FKBP8 VIM TOMM40 DDB1 MIGA1 FTH1 PCM1 CCDC138 MTX1 TAX1BP1 HK1 SYNJ2BP BCL2L13 FUNDC2 CCDC14 ARMCX3 SLC25A3 RHOT2 RMDN3 MAVS RPL18A

Column: 41467_2021_25259_MOESM7_ESM.xlsx-Tab_2_OMM_RBP_PUR-Gene_symbol
Caption: Supplementary Dataset 5
Genes (14): PHB1 AKAP1 RMDN3 BCL2L13 MAVS TOMM70 VIM HK1 FUNDC2 CCDC138 FKBP8 CYB5R3 SYNJ2BP MIGA1

Column: 41467_2021_25259_MOESM6_ESM.xlsx-Tab_1_Unfiltered_protein_list-Gene_symbol
Caption: Supplementary Dataset 4
Genes (2168): RABEP1 EWSR1 FNDC3A RPS25 DDX46 NOSIP CIT RCC1 SDAD1 THYN1 ERCC6L ANK3 WARS1 RPS10 TOR1AIP1 DCP1A CDC5L PTBP2 CNP STXBP3 NARS1 ERAL1 PKM CALR YES1 FARP2 NUP153 SMG7 TCF25 CLASP2 U2SURP CXADR SYMPK NXF1 LMAN2 LASP1 MAP7D3 RPL18 LSR HNRNPA2B1 KATNA1 SPATS2 ZNF512B VCP TTI1 RPS7 CEP152 YARS1 ELP1 DIP2B PSMC3 PDXDC1 ASNS RNF213 RAB3GAP2 ACSF3 KIF1A SLIRP EPB41L2 SNRPD1 EIF3D NASP DTNA H1-2 ASH2L R3HCC1 TRIM71 PEBP1 UTP11 MKI67 PCBP2 INPP4A ARL3 NCBP1 ASPM PDLIM1 WDR33 AKAP13 VPS11 STAU2 KIF4A TGFBRAP1 MRPL37 SLC22A23 ATP5F1A STK26 NOP9 RPL10 SCAPER TRIP13 MYH9 AKAP8 MTMR1 CD2AP DDX24 USP36 KLC1 IQSEC1 PURA HSD17B4 CELF1 SNIP1 ANAPC7 NVL RBM6 VIM ARHGEF40 AK2 NUF2 TLN1 WDR35 MRPL1 SBF1 EIF2A GLA UBXN1 CCT8 NFX1 RPF2 ARID1A HNRNPK CAST HADH RPS6 NUP188 PDIA4 IMMT LIMD1 ARL6IP4 G3BP1 SORBS3 AP1B1 ADAR AKAP17A FLG2 RFC3 RACK1 SUMO2 LARP4 DNAJA1 RABGEF1 TBC1D5 AARS1 SLC7A5 DNAJA2 TRIP4 MGA PCNA STT3B MCM3AP KPNA3 UBR5 DHX15 SETX RC3H1 CHD7 ZNF326 EIF3M ALDOC RAB3GAP1 LIMA1 HERC1 EIF5A NGDN GNAI3 RPA1 WDR7 CEP192 SMG1 THRAP3 GLB1 SRCAP PLK1 ABCF2 G3BP2 PDIA3 SLC7A1 IMPDH1 H3C1 ATG9A USP34 EFNB1 TKT PINX1 UPF1 ANKS1A PCMT1 UMPS UBA6 GATAD2B CASKIN2 DICER1 NBN PELP1 SASS6 CNOT12 TST PRPF6 PCM1 OBI1 CCP110 GTF2F1 TSLIG3A PHLDB2 G6PD DDX39B TBCB CHD4 ASCC3 ATR TFRC DISC1 MCM7 PDLIM5 LMNA RIOK2 NSA2 LYAR APC AHCY TOMM70 CDC50A PSPC1 GBF1 GBE1 SNRPD3 EZR FRYL FAM193A CDK11B SRSF11 ISYNA1 HNRNPM AGO2 CASC3 BMS1 MEPCE CROCC MACO1 GOLGA3 FXR1 OPA1 GPSM1 REPS1 SUN2 ETFA TRUB1 EMG1 SRPRA COPB1 WBP2 HIP1R IPO8 URB1 DCP2 PRRC2B NSMCE3 USP5 FOXC1 NR2F2 NUP98 NUP214 FLII CAPRIN1 PPAN-P2RY11 KARS1 KANK2 PLS3 PELO KIF23 MFAP3 CCDC137 IPO11 PML PLOD2 OCRL CCT4 MPDZ DHX36 TRAF2 GPATCH4 SART1 XRN1 FKBP8 PSMC2 EPS15L1 BAZ2A PEF1 RPL19 RPL13A RRP15 EIF5B LUZP1 ARIH1 HAUS2 BAG4 CTNNA1 SLBP SEC23B WDR62 GOPC IGBP1 PGD SUPT16H FASN VRK2 NMD3 CALD1 POLR1B RPL5 POLRMT ENO1 GAPVD1 GTPBP1 LSG1 HYOU1 BCOR ACO2 RAC1 MTHFD1 PSMD3 SPAG9 UBE2O GSPT1 PRDX3 DYNLL1 RPTOR CENPF CNNM4 RIPK1 EIF3I NBAS RPRD1A GEMIN8 SNRPE GPI SYNGR2 SNX1 TTLL12 PJA1 PPP1R10 TTC4 ENPP4 PHF8 PPP1CB PDHB NUP85 BIRC6 ABCC1 TBC1D10B MRPS9 TARBP1 PSME1 BPTF HNRNPUL1 THUMPD3 SLC12A9 CPSF1 PKN1 RBM22 CSPP1 DLG5 RAPGEF6 CHD8 KIFBP TFG MSH2 IPO5 WDR36 PURB CDH2 BRAT1 USP16 FSD1 CTBP2 PDCD6IP SYPL1 CYFIP1 POM121C UTRN TAF8 PAWR SNX27 MAP3K1 ELAC2 LARS2 TAGLN2 TEX10 LMO7 ADAM17 PLEKHA5 CEP170 UTP15 ARCN1 BUB1 PPIL4 COPA SZT2 BOD1L1 PATZ1 ASAP1 GTPBP4 DGCR8 SRP72 CTNND1 IGF2BP1 SLAIN2 MRPL48 DARS2 KRABD3 SMC4 MCRIP1 RPL18A ABCC10 HTT TELO2 TPP2 WDR91 CANX LONP1 DCTN1 MYL12B PLEKHA1 LDHA CEP120 KPNA2 AIMP1 TNRC6B AMER1 REV3L SEC23A CTNNB1 PHF3 HNRNPA0 SERPINB3 NOP16 BAZ1B LIPA C11orf98 SRPK1 SBSN PRCP PSMD12 SCARB1 FN3KRP DROSHA CLTA PLPBP CHMP4B ATL2 SEC24B DBNL RRP9 CFL1 EXOC8 CPT2 HAUS5 KNTC1 RPS3 DLD RAB2A FMR1 ST13 MYO5A EGLN1 ENAH NFKB1 ANKRD17 KRT18 MAPRE1 MCM6 RPS6KA3 MCM3 CCAR2 SMAP2 ADNP SLC4A2 PHF10 MIB1 TYK2 DNAJC2 PLIN3 SLC16A1 CRYBG3 CLASRP NKRF DZIP3 PRKDC RPL10A CYB5R3 ALDH18A1 NSD2 AFDN NUFIP2 LANCL1 EPRS1 GNS GOLGA4 FCHO2 PBRM1 RPL31 CBX4 TNIK ANP32E RPS19 GIGYF2 EIF2S3 DKC1 CNOT1 REL NUP160 KIAA0586 DNMT3A ALDH2 DIMT1 TP53 HDAC1 LMNB1 TMF1 NOL11 GANAB RPS4X STUB1 HNRNPU EGFR TNS3 SEC23IP CCT3 AFF4 RRP1B CEP131 PPAT CDK9 DNAAF5 TPP1 HNRNPLL ALDH6A1 AGPS RRP8 PEAK1 BUB3 ABCE1 NUDC PDAP1 NTPCR ANLN GPC4 EP400 RRP12 AMOT SLC4A1AP RPL27 NOLC1 LNPEP CAND2 SERBP1 PRR12 TJP1 SRRM2 FAM120B MCAM SMN1 ARFGAP1 SMARCA5 CPSF7 KRT1 SMC6 TUBA1C HAUS6 AKAP9 SLC25A5 DNAJC7 SRP68 CARS1 TRIP11 PPP1R12A RPL22 RBM39 SRSF4 RBBP4 LIN28B GTF2I FAM120A FOXK1 CCT7 PRORP BZW1 SQSTM1 PALLD SUN1 RBMS1 POLR2A ANXA6 RUVBL1 SSBP1 BICD2 SKIC3 DRG1 RBSN YWHAE NAA15 TPI1 CKMT1A MIA2 HNRNPAB POLDIP3 MPST MYCBP2 EEF1A1 NCAPD3 CD63 ATRX KDM5C AHCTF1 UQCRC1 RPS11 PRRC2C GNB1 CTTN SMC5 SLAIN1 ADH5 XPO4 COPG1 ZNF687 NDC80 TSC2 CBX5 PSMA3 WDHD1 PPP2R5D PIN4 SDCBP MBNL1 PEX1 RBM34 DUSP11 RTF1 AKAP1 DDX1 GPRIN1 U2AF2 SUPV3L1 HDLBP DNAJB1 GYG1 LRRC40 ARFGAP3 UBA1 FUNDC2 CTNNAL1 TOPBP1 SURF6 ALDH9A1 RAB1A PDCD6 TRIM65 AASDHPPT LLPH PATL1 ARRB2 ZC2HC1A CDC42BPA RALY CS TARDBP CACNA2D1 PNN TIMELESS GTPBP6 NUMB POGZ CTPS1 HBS1L MAGI1 HEATR1 RHOA SPTBN1 KIF11 HDGFL2 ZFR RBM8A AIFM1 TMEM131 CAMSAP2 DDX31 CPNE3 MPG PTGFRN MAVS CSK RUVBL2 FBXW11 MAP7 RNPEP UBR4 RMDN3 BRD2 PHACTR4 KIAA1671 AP3M1 STXBP4 CEP250 GPX4 BTF3 FCF1 SPATA2 SPECC1L XPC MAP1S NCDN SNX12 BYSL FKBP4 BORCS6 NAT10 RPS16 PSMD4 EML4 EIF4H RPL32 TP53BP2 TRMT10C PIK3R4 PPA1 TFIP11 PPP1R13L IPO9 MLF2 SNW1 PLXDC2 CRKL MYO1C GSTP1 ZC3HAV1 HCFC1 CCDC18 PTGES3 PUM3 YTHDC1 OSBPL10 PAICS ZNF629 CIP2A NOC4L ADGRL2 FAM50A ZMYM1 RUFY1 STAT3 MCCC1 ARHGAP35 RTRAF ANAPC1 HADHB RBM14 SEC62 NUCKS1 MDC1 ANXA2 GGH OTUB1 RBM28 MTERF4 TPCN1 ABCF1 SETD2 CEP170B SHMT2 GLYR1 TWF1 CAMSAP1 CECR2 GIT1 NKAP PRPF38B USP9X LARP1 YEATS2 ECPAS RPS8 PFAS EXO1 USP54 ZMYM3 SEC24C RSBN1L ODF2 NOC3L PAN2 PDE12 MRPL27 ARHGAP17 BZW2 SCAF4 DNMT1 CA2 NKTR CIRBP SMAD4 USP8 CAMK2G LZTS2 CHORDC1 BAIAP2 NEDD1 FSCN1 USO1 SRGAP2 RBMX2 ATIC RBM15B GART SIPA1L3 CPNE1 CALCOCO2 ATP6V1A NCAPG2 PRPF19 WDR41 GRIPAP1 KPNB1 CWC22 POLD2 UBE2C FLNA HSPD1 RADIL LAP3 CCAR1 RAD50 API5 TOP3B MTCL1 PPP2R1A SLTM BUB1B DCP1B KIF20A TOLLIP ZC3H14 PAN3 PHPT1 RPL7A ACTR2 GLUD1 PDHA1 PSMD2 TP53BP1 ATP5F1B PDLIM7 POLE HTATSF1 CCDC77 FAM168A LDHB PARD3 HMGN4 DMXL2 SMAD2 SCARB2 HSPA9 VPS37C RBM19 PLCH1 LEO1 SRSF9 SACS RPS2 TRO CSDE1 C2CD3 SFXN1 CD46 GPRASP2 RBM38 CCDC138 RPS14 XPOT GLRX3 YLPM1 OLA1 TBC1D15 MCM8 CAND1 HNRNPDL SNX9 TMOD3 MAGED1 PLEKHA7 ABCF3 NCKAP1 SUGT1 RUFY3 SCAF1 R3HDM1 NDUFS1 CADM1 STRAP UTP6 PCK2 ATAD3A FIGNL1 PSME2 NOP58 ZC3H7A CCT6A IST1 COIL WDR1 PRPF3 SNCA RBM45 ATP1B1 WDR75 TUT4 PTPN1 CHUK N4BP2 TRA2B PLEC SF3B2 CEP290 SLC38A1 PTPRG PABPC1 CD99L2 PIKFYVE TRIO CCDC88C MKRN2 ALDH1B1 LSM1 RPL28 ATM IK PTRH2 MSH3 HMMR CDC73 TPM3 ERP44 CAPN2 DDX23 SERPINC1 WDR47 ZC3H3 TAF15 SNRPD2 PPP2R2A RPL36 CDC40 TARS2 VPS45 NR2F6 MASTL KIFC1 SRI MTDH GTF3C5 RECQL PHF14 LATS1 ZFHX4 SNTB2 SETD5 RPL6 H1-0 SMCHD1 ZNF207 DBN1 KDM3B PRKAA1 SEC63 SYAP1 TBC1D4 PSMD11 HSPB1 TDRD7 WDR43 GEMIN5 SEC24D PYGL ITPRID2 PUF60 CENPE GRAMD1C CDC27 TTK EIF4B EPS15 CCDC88A PAK2 NIPBL DVL2 RPS17 INCENP RPL35 LTN1 ZCCHC17 PHIP MYO6 ATP6V1H CHAF1B GIGYF1 SNRNP70 ZNF22 CLIC1 RBMX FYTTD1 DIAPH3 ERC1 DYNC1H1 DCAF13 TRIM25 CABIN1 LPP SLC12A2 GOLGB1 ALCAM SF3A2 MRPL45 CTDSPL2 IWS1 GNL1 THOC2 PSMB7 PDIA6 IFT172 MRPL43 ZYX RTCB ROCK1 RPS15A TGS1 CKAP5 TSR1 CCDC71 AKAP8L MICALL1 EIF3A EXOSC10 TNRC6A ECHS1 PYM1 CACYBP SEC61A1 ATP2A2 MSH6 DYNC1LI1 EEA1 FARSB ATP5F1C RPL3 TJP2 SRBD1 LGMN AKR1B1 MTOR FEN1 RPS26 TRIM33 EEF1D CDK5RAP2 GPHN RBM4 KIAA0753 PI4KA EXOC5 CLPB VARS1 C1QBP ZNF318 TIPRL DDX27 DDX41 CSNK2A2 LTA4H PRPF8 FKBP3 YTHDF2 NPC1 FASTKD2 HDGF ANKLE2 CTR9 ZSWIM8 HNRNPD NRDC FDXR NOM1 RP9 TXLNA PPME1 HIRIP3 VPS41 DDX42 EIF3H H1-10 NUDT21 FNBP4 MEX3A HELZ SACM1L MPZL1 LGALS3BP ARGLU1 FTH1 IARS1 SLC39A10 ICE1 ZC3H11A PSME4 PSAT1 CELF2 CEP128 PFN2 MAPK14 EEF1B2 AP3B1 HUWE1 DEK ZNF292 COQ8A TBKBP1 AP3D1 GARRE1 SPECC1 ATP2B4 CASK ZZEF1 DOCK11 EPB41L3 NUMA1 SDHA CRK PSMC4 EPS8 NEK9 CPD UTP20 IARS2 GFPT1 CRNKL1 AGL EIF4G1 FTSJ3 FARP1 VTN MACROH2A1 NCKIPSD NFKB2 TICRR MAP2K1 VAPA RAP1B YARS2 OXSR1 RANGAP1 ADD1 CTCF LARS1 KCTD12 LARP7 PKP2 MPHOSPH9 FAF1 PSMA4 PPIB MIA3 PARK7 KAT6B IDH1 TUBB CSNK1A1 RRBP1 ASCC1 EIF4A1 RPS9 WDR77 C19orf53 MAP3K7 ATXN10 LRRC47 NUP133 MOV10 RPL35A ZNF512 SUSD5 RABGAP1 ZC3H13 CNTROB HSP90AB1 TTC31 EXOC1 KIRREL1 RANBP2 EIF2S2 HNRNPH3 EIF1AX LYN ACLY SUPT6H ACP2 RPL36AL SMARCA4 CCDC85C SLC17A5 SRSF2 FANCI MAP7D2 BRCA1 CEP44 NT5DC2 KNOP1 NOL9 RPL23 PSMA5 HEATR6 UTP4 UBTF AFG3L2 MRPS5 CEBPZ COPB2 RPL34 NCSTN NME1 ANXA5 ECE1 CCT5 EIF4G2 MYO1B CBX3 SEC16A ELAVL1 DCXR RALA KIF5B LTV1 EIF3C NSF RPL4 MTREX RPL13 UBAP2L OTUD7B UBB ZFYVE16 LRRC59 CORO1C AQR ZNF503 PRRC1 VPS13C ACADM IQGAP1 MPHOSPH10 CCNL1 TMEM181 EBNA1BP2 NOP14 OGT HSPA8 TAOK2 TTC1 ACTB TTF2 PTBP1 PDLIM3 OCLN PPID TPR KRT9 ACP1 ZC3H7B CCNB1 NUP62 URB2 TTC3 SLC4A7 NOL8 KIF7 NUDCD2 IGHMBP2 HAUS4 DDX47 PWP2 RSL24D1 KRI1 RBM47 POLD1 ZMYM4 EEF1G IKBKG AHNAK SYNE2 PHGDH SRP54 SUMO1 TSPAN3 PLRG1 HK1 GEN1 MSI2 UTP25 PDS5B CUL5 CTNS JMJD6 UBE2M SH3D19 SPATS2L NPM1 HLTF REXO4 HERC2 TOP2B NIFK ALG13 RPL30 HGS AURKA PRPF40A SART3 ITGA1 GRB2 CCDC59 TES KHDRBS1 TDRD3 HSPH1 SF3B1 PAF1 OFD1 NUDT16L1 GLS SAP18 MED12 CEP295 RB1CC1 ATP1B3 HNRNPF HNRNPL PTPN11 TCERG1 SMU1 EDC4 DYNC2H1 SSRP1 PCNT CAMSAP3 AP2M1 PIN1 DHX9 YTHDC2 MAGED2 CNOT3 PHB2 UQCRC2 PLCG1 SF3B4 SLC25A3 EXD2 CNOT2 SRSF10 PARP2 TBCD DOCK7 DYNC2I1 BRIX1 CREBBP ARF3 IRS4 TMPO SF1 MCM4 PIK3C2A ETF1 TXLNG RFC1 GPATCH8 ARID2 NOP56 SRSF7 RRM1 EHD4 DHX29 TMEM106B ALDOA KIF2A LGALS3 CXCR4 FASTKD4 ALYREF WDR46 CHERP NOB1 BAZ1A P4HB NF1 HSPA4 PTCD3 VPS35 THUMPD1 SEC31A RPN1 CEP164 UNK PRC1 MRPS31 RPS13 CDV3 MAZ KPNA1 CSE1L MIOS TAB2 ANKRD26 STAG2 RSF1 DDX55 IDH2 UPF2 SLC6A8 PRP4K CNN3 AGAP1 SMC2 LRP1 GNL3 RPL38 RASAL2 PHLDB1 WDCP GCN1 ACOT7 SSX2IP PTPN23 HP1BP3 TXNDC5 LRPPRC MACF1 MATR3 TRIP6 STAM ATAD2 ZNF638 TRIM28 U2AF1 CSNK2A1 UTP14A PSMD9 HNRNPC DDX3X DHX57 RPN2 BCR FCHSD2 IKBKB CLTC CSTB CWF19L1 EHMT2 CD47 POLR1A WDR6 NUB1 NOL7 RHOT2 RACGAP1 SMG6 DDX18 SLK LSM14B FERMT2 RPL15 TUFM CARM1 PARN EIF3J ARMCX3 CEP97 CDKN2A HSD17B10 MTA2 EIF2AK2 FBRSL1 PPP5C AFG2A SPART INF2 PDCD4 OSBPL8 METTL13 FHL1 PRMT1 DNM1L HADHA ARID1B DDX20 PES1 SLC38A2 USP7 RPL11 XPO5 NR2F1 EIF5 HECTD4 GAK CKAP2L SERPINH1 PIK3C3 FANCD2 NPLOC4 NPEPPS PKN2 RPL23A WNK1 IMPDH2 USP10 SNX3 DARS1 LARP4B TRAFD1 VCL CUL1 HELLS NEMF ARHGDIA CUL3 CEP68 UBE3A CPSF6 RPS5 MAP3K4 NISCH SVIL NNT PANK4 RAI1 VPS26A PUM1 LAMP2 TNPO1 MRTO4 HRNR JAK1 TNPO3 UFL1 NAF1 HSD17B12 CKB PHB1 TRIM9 COPG2 WDR3 PARD3B PC KIF22 RPL7 SCAMP3 GPD2 INPPL1 DNAJC13 XRN2 NPTN RPAP2 CCDC14 VDAC2 PTK2 SUGP2 MYL6 PNPT1 EXOC4 MPRIP BSN CTTNBP2NL TXN MAP4K5 NUP88 TBCA SYNE1 SMC1A PDPK1 POLR3B MTHFD1L RBM3 TIAL1 TBL3 RBM12B PRDX5 EDC3 IRAK1 DIAPH1 PPP1R13B ARMC1 PFKL DAG1 ASCC2 RRS1 CSNK1E MTR LAS1L PALS1 RPL9 UBQLN2 AURKB DNAJC21 RBM17 MRPL3 MYBBP1A MOGS TBK1 TOP1 LAMP1 RPSA MAPRE2 SBDS PTPN12 BLM FOCAD PRKCI MRE11 PPIA SV2A BCCIP TACC3 CCDC124 CEP72 PLAA MOB1B HOXA5 TMEM263 RBM12 NEK4 YAP1 OAT RIOK1 PKP4 MCTS1 SERPINB6 AGK YBX1 FUBP3 DDX51 MPP1 PSIP1 CIAPIN1 NMT1 SH3PXD2B RAN ZRANB2 MDN1 MCMBP CSTF2T CLUH KIF14 RPL24 ESF1 ALMS1 PPFIA1 TCF20 RAD54L2 DSG2 RBBP6 MAP1B KDM6A SLC29A1 PRR36 KRR1 FBL SCML2 UACA CDK12 IDH3B DNAJC10 MID1 RBM26 MSI1 PROCR NUP93 PPFIBP1 NUP205 QTRT1 SNX5 IGF1R ADSS2 STK3 USP47 GPR107 C1orf35 CEP85 ACTN4 SETD1A GDI2 SPTLC1 HNRNPUL2 PGK1 CD276 HOOK1 RPL27A RBM25 PDE4DIP BRCA2 GSR ACIN1 NCAM1 RANBP1 GRSF1 AGFG1 CHD1 NCAPG WWP1 WAPL UBAP2 TBC1D31 MCM5 SH3GL1 APEX1 NHSL1 KIAA1549 XPO1 CDC37 CAPZB PRMT5 NKAPD1 UBXN4 SF3A3 ITGAV UNC45A RPS3A ZC3H15 RAVER1 HMGB1 ARFIP2 AGAP3 JPT2 NCAPH NAP1L1 JUP FSAF1 CUL4B PARP1 ARHGAP5 LBR WDR44 GAPDH MARF1 SCRIB AARS2 MAPT PSMB6 CDK4 EFL1 RBM10 RPL21 CEP135 FAM171A1 RNMT KRT10 RPS23 NDUFA10 RPL7L1 TSNAX TAB1 ARFGEF1 CUL2 RPS12 FAM120C PAK1IP1 CDK1 STIP1 PSMC6 SNRPB FYCO1 SNRNP40 HAT1 GFM1 SNAP29 ILK ZFYVE26 NEK7 PVR ATXN2 CKAP4 BOP1 MAPK1 CUL7 DDX21 PABPN1 LLGL1 TARS1 ATG3 SAMD4B XRCC6 ITPR3 NEBL PXN PDCD5 ZNF770 SKIC2 SLC12A4 AAAS PACSIN2 TMED10 TAX1BP1 SLC1A3 NOP2 VDAC1 SMC3 MAP4 ANXA11 NUP155 CENPC CIZ1 LRCH3 H2AZ1 ATG2B LUC7L3 RNH1 PICALM NCAPD2 CDK5 ACACA STX12 GMPS PTPN13 EPB41 CEP78 ACO1 SNRNP200 TCOF1 PRMT3 PUS1 EIF3B RPL12 TSFM TUBGCP2 SECISBP2 RPLP0 GTF3C3 PPIG SYNJ2BP WASL RPS18 VAV2 TRAF7 SPICE1 GNL2 SLC1A5 PFN1 PPP3CA CAPN1 ISG20L2 ARHGEF7 TTC28 NDUFV1 VIRMA RBM33 PNO1 RAI14 HERC5 FARSA HPRT1 RO60 TRMT1L ABCD3 CEP55 MMS19 MARK1 SNX18 OSBPL3 MTX1 OSBP STAU1 ATP6AP1 ERBIN ZC3H4 PTPRA ITSN2 MYO9B ZW10 CALM3 WIZ LIG3 DDX54 EEF2 AHSA1 SIPA1L1 RALGAPA2 SNRNP27 PDS5A VPS18 ESYT1 ANKRD27 ZC3H18 PGAM5 MON2 SMG8 TOP3A NTHL1 GPATCH1 SIN3A DDB1 EEFSEC SH3GL3 MAPKAPK2 BACH1 ATP1A1 CKAP2 PSMF1 HNRNPA3 ACBD3 SHROOM3 POP1 DNTTIP2 LAMTOR1 EXOC2 PRDX6 RPL29 SRRM1 PUS7 BCL2L13 DSP RPL17 SET BAG3 SUPT5H CAD DHX37 UPF3B PPP1R9B SLC6A15 CEP57 CBS PIBF1 ABI2 RCC2 SPAG5 NOL6 HNRNPR PRKAR2A BRPF1 DUSP3 ERH RARS1 ATXN2L AIP USP24 PDCD11 TOMM34 GCA LUC7L2 DDX52 CCT2 DCAF7 ARIH2 PSMD10 EIF2S1 M6PR GOLGA2 PITRM1 PCCA PPP2CB ZNF768 CCDC6 SAR1B CGN ACAT1 UHRF1 NOL12 NF2 NOL10 DAZAP1 USP14 ITGB1 RPF1 LMBRD2 CLINT1 PA2G4 PMVK ELOA MAP3K20 KIAA0319L APRT KIAA1328 HEATR3 ZKSCAN2 RABGAP1L MDH2 UTP18 UTP3 DDX6 RNPS1 IPO7 OBSCN UBP1 BCAS3 TUBGCP6 CEP95 SRRT SPG11 ARHGAP21 NUP210 ZCCHC14 TANC1 TCP1 LRRFIP1 GEMIN4 STAT1 GTF3C1 NACA TMEM87A GLOD4 DDX56 RRP1 ROCK2 PAK4 DNMBP TBC1D2B TRRAP RAB11A SCAF11 SSB ALDH7A1 DIS3 POLR2B ILF3 ACSL3 DHX30 TBL2 CADM4 RIF1 RBM15 RPL8 RSL1D1 KHSRP FLG PSMA7 NOC2L SND1 RNF214 THOC3 RPL14 DLAT NHLRC2 EIF3L ILF2 PSMB5 DDX10 ETFB FKBP10 SNAP23 SFPQ GOT2 DIDO1 KTN1 CDC20 ABRAXAS2 SCLT1 TRIP12 EIF3E FN1 RPL26 ANKFY1 KANK1 EIF3G ESPL1 CC2D1A DPYSL2 AGTPBP1 SRSF8 CCDC8 PRDX1 LRBA RELA RAB5C RNF40 NUCLEOLIN RSRC2 PTK7 PAFAH1B1 YIPF5 SH3GLB2 BBX NSUN2 SREK1 ANP32A RAB7A PRRC2A QKI ALKBH5 MYO1D KMT2D CLIP1 RANBP6 HARS1 CDKAL1 EIF4ENIF1 EMD OTUD4 PHF6 ZCCHC3 PRDX4 DNM2 HMGB2 PLD3 MIGA1 KIF15 CDCA8 CEP350 NEK1 LSM14A APEH RECQL4 SON ZNF598 ANXA7 NOAZFP KMT2A RPAP3 FKBP15 TSG101 RPS24 GNL3L NUDCD1 H2BC11 KIDINS220 MDH1 ACOT9 BSG SF3B3 DRG2 IPO4 MID2 TPX2 SPEN CEP162 SF3B6 ZFP36L2 TASOR TOMM40 USP19 UTP23 BAIAP2L1 SRM ARHGEF2 SLC3A2 CLN5 CBL RTTN H4C1 XRCC5 NSUN5 NUP107 HECTD1 SRSF1 SAFB2 GTSE1 SPTAN1 TPT1 STIM2 TRMT2A CSRP2 HELZ2 PAIP1 GLUL

Column: 41467_2021_25259_MOESM8_ESM.xlsx-Tab_1_SYNJ2BP_RIP-seq-Gene_symbol
Caption: Supplementary Dataset 6
Genes (89): RASA2 BET1L RAB5IF NAA60 OCLN GNL3L MTFP1 ZWILCH CAMK1D NDUFS7 PCDHGC5 SLC33A2 PTTG1IP TEDC1 AK1 SIM1 PDPR ATP5F1E ZNF571 EVI5L SNX12 PRELID3A EXTL3 ARHGAP42 CCDC3 NDST1 NECTIN1 KLF6 EGLN1 RTL6 SLC35B3 DIABLO BROX FGF11 HOXD11 ZCCHC3 PPP1R37 D2HGDH PEA15 SPRYD7 SPAG16 CSNK1G1 CREBL2 SHPK SULT4A1 PITPNM1 MAPK11 RBM18 TNS3 COG8 RTN3 NTN1 KCTD9 MTNAP1 SCRIB GALNT6 ZNF709 CRAMP1 FBXO16 ZSCAN23 ADISSP ERCC5 MPDZ CTSZ TMEM50A ADGRV1 ACYP1 NLRC5 INPP5K PHLPP2 MRPS17 LSM11 GALNT4 MAST2 GDF1 ATP6AP1 UQCR11 ARMCX5 IFITM1 CRACD ZBTB24 NFKBIL1 HLA-A PET117 ACSS1 ZNF260 TRIT1 GRHL1 PCDHGB3

Column: 41467_2021_25259_MOESM8_ESM.xlsx-Tab_1_SYNJ2BP_RIP-seq-Gene_id
Caption: Supplementary Dataset 6
Genes (84): NFKBIL1 PCDHGC5 PITPNM1 GALNT6 TNS3 ACSS1 ZNF260 TRIT1 ZWILCH SPAG16 PEA15 CTSZ CREBL2 RTL6 KLF6 ZNF571 PDPR AK1 ATP6AP1 MTFP1 RBM18 PET117 PPP1R37 FGF11 MAPK11 CAMK1D IFITM1 SHPK COG8 MPDZ HOXD11 ZSCAN23 ADGRV1 ARHGAP42 ADISSP GDF1 MTNAP1 NTN1 CRAMP1 D2HGDH NDUFS7 BROX GALNT4 EXTL3 RTN3 TEDC1 SNX12 SLC33A2 PRELID3A SLC35B3 PHLPP2 ERCC5 BET1L RASA2 PTTG1IP ACYP1 CRACD SPRYD7 NLRC5 KCTD9 RAB5IF SULT4A1 GNL3L NECTIN1 OCLN LSM11 ZBTB24 INPP5K HLA-A EGLN1 SIM1 NDST1 CSNK1G1 TMEM50A GRHL1 CCDC3 PCDHGB3 FBXO16 MAST2 ARMCX5 DIABLO EVI5L ATP5F1E SCRIB
